Gene lists read by software from the paper's tables and supplementary files (Rummagene). Names were converted to human gene symbols, whatever the organism studied; row order is not kept.

Genes (45): GJC2, SCN9A, KIF1A, PRX, SIL1, FKRP, FBXO38, ABCD1, ELOVL1, SCN4A, SACS, COL6A2, ATP1A3, COL6A1, PMP22, HACE1, GFAP, CNGB3, MFN2, COLQ, CLCN1, SELENON, SLC52A3, LAMA2, COG6, SH3TC2, PLA2G6, RYR1, B4GALNT1, CWF19L1, MLIP, LMNA, PTRH2, ADAT3, LPIN1, MICU1, SLC12A6, TANGO2, LINS1, COL6A3, TPM2, STAC3, CLN8, DYNC1H1, ATAD3A
Column: 41598_2024_Article_81744.nxml-Table_1-Gene_name

Genes (15): KIDINS220, RYR1, AGRN, ATP8A2, TPM2, TTN, GOLGA2, NEB, YARS1, PEX1, COL12A1, ALS2, APTX, POMT2, SERAC1
Column: 41598_2024_Article_81744.nxml-Table_2-Gene_name

Paper: PMC11695944
